Source: Rummagene, which extracts columns of genes from supplementary tables. Genes are given as human symbols even where the study used another organism, and not in the table's order.

Genes (20): MAP2K4 GLI3 ZNF737 CADM1 PPP1R12A HMGCS1 ZMYND11 RBM25 MSANTD3 TRPM7 NIPBL PCNX4 ERI3 EDIL3 CCSER2 FKBP5 CASP8AP2 ASPHD1 AURKA SIPA1L2
Column: ijmm-45-03-0805.nxml--Unnamed_3
Caption: Top 10 up- and downregulated miRNAs and circRNAs are listed in Tables I and **II**  Top 10 up- and downregulated circRNAs and their source genesSource_GeneNullENSG00000096060ENSG00000182985ENSG00000112972ENSG00000087586ENSG00000092439ENSG00000015171ENSG00000107771ENSG00000117419ENSG00000066697ENSG00000164176ENSG00000058272ENSG00000126773ENSG00000174939ENSG00000237440ENSG00000118412ENSG00000116991ENSG00000106571ENSG00000065559ENSG00000119707ENSG00000164190

Paper: PMC7015133
